Paper: PMC9364102
Gene lists read by software from the paper's tables and supplementary files (Rummagene). Names were converted to human gene symbols, whatever the organism studied; row order is not kept.

Column: main.nxml--Gene_symbol; mmc11.xlsx-Table_3-Table_3_The_potential_roles_of_the_genes_that_have_not_been_widely_reported_to_be_fertility-related_genes
Caption: recorded in the webTWAS database and not been widely reported to be fertility-related genes (**Table 2**)  The potential roles of the genes that have not been widely reported to be fertilize-related genesENSG00000123106ENSG00000203727ENSG00000127603ENSG00000168389ENSG00000135999ENSG00000204406
Genes (7): CCDC91, EPC2, MACF1, MBD5, MFSD2A, SAMD5, SASH1

Column: main.nxml--Human_Gene_ID
Genes (6): CCDC91, EPC2, MACF1, MBD5, MFSD2A, SAMD5

Column: mmc11.xlsx-Table_3-Unnamed_2
Caption: Supplementary data 11
Genes (5): CCDC91, EPC2, MACF1, MBD5, MFSD2A

Column: mmc11.xlsx-Table_S5-Unnamed_1
Caption: Supplementary data 11
Genes (40): AGRN, ARSJ, AURKC, CAMK2D, CCDC91, CHMP2A, ERGIC2, FAR2, HES4, ISG15, KLHL17, KLHL42, MANSC4, MRPS35, MZF1, NDST4, NOC2L, OVCH1, PLEKHN1, PPFIBP1, PTHLH, RPS5, SAMD11, SLC27A5, TRIM28, UBE2M, UGT8, ZBTB45, ZNF135, ZNF274, ZNF304, ZNF329, ZNF446, ZNF543, ZNF550, ZNF584, ZNF606, ZNF772, ZNF773, ZNF8

Column: mmc11.xlsx-Table_S7-Unnamed_1
Caption: Supplementary data 11
Genes (63): ACVR2A, AKIRIN1, ANKRD12, APCDD1, CAP1, CCKAR, CEP192, CEP76, EPC2, GJA9, GNAL, GRM1, HEYL, HPCAL4, KIF5C, LDLRAD4, LYPD6B, MACF1, MBD5, MC2R, MC5R, MFSD2A, MMADHC, MPPE1, MTCL1, MYCL, NAPG, NDUFS5, NDUFV2, NT5C1A, ORC4, PABPC4, PCDH7, PIEZO2, PPP4R1, PPT1, PRELID3A, PTPN2, PTPRM, RAB12, RAB31, RAB32, RALBP1, RBPJ, RHBDL2, RLF, RNMT, RRAGC, SAMD5, SASH1, SHPRH, SPIRE1, STIM2, STXBP5, TAB2, TBC1D19, TMCO2, TRIT1, TUBB6, TWSG1, UST, VAPA, ZMPSTE24
